Gene lists read by software from the paper's tables and supplementary files (Rummagene). Names were converted to human gene symbols, whatever the organism studied; row order is not kept.

Genes (15): ACTB, ALB, COL3A1, CTSS, CXCL10, CXCR4, EGF, FN1, FPR1, ISG15, ITGA2, ITGB2, MMP9, OAS1, TOP2A
Column: 12967_2021_Article_3050.nxml--Gene
Caption: According to the STRING database and Cytoscape software [28, **3**]  The degree of connectivity of top 15 genesALBEGFMMP9CXCL10TOP2AFN1CTSSACTBITGA2ISG15CXCR4OAS1COL3A1FPR1ITGB2

Paper: PMC8406597
